Paper: PMC6543706
Gene lists read by software from the paper's tables and supplementary files (Rummagene). Names were converted to human gene symbols, whatever the organism studied; row order is not kept.

Column: fgene-10-00456.nxml--Gene_symbol
Caption: ECSs to find the correlations between them and the clinical outcome. As shown in **Table 3**  Expression changed score and correlations with IS outcome for seven hemoglobin related genesELANEFGF23HBBPIEZO1RASA4PRTN3CPM
Genes (7): CPM ELANE FGF23 HBB PIEZO1 PRTN3 RASA4
